Paper: PMC5012007 (part 2 of 2)
Source: Rummagene, which extracts columns of genes from supplementary tables. Genes are given as human symbols even where the study used another organism, and not in the table's order.

Column: celldisc201628-s19.xls-Sheet1-Unnamed_1
Caption: Click here for additional data file
Genes (68): AHNAK, ANKS1A, ATXN2L, BAZ1B, BIN1, CIT, CNN3, CTTN, DYNC1I2, EHD2, EIF4G1, EVA1B, EYA4, FASN, FIP1L1, FLNA, FLNC, GIGYF2, GIT1, HSPB1, INPP5F, IRS2, ITPR3, ITPRID2, JCAD, JUN, KANK1, KPNA2, LARP4, LASP1, LIG1, LMO7, LSM12, MAP1A, MAP1B, MAP4, MEF2C, MYL9, MYO9B, NAPRT, NEDD4L, NES, NEXN, NIBAN2, PCM1, PLEC, PML, POGZ, PPFIBP1, PPP1R12A, PTPN12, RPS3, RRAS2, SCARF2, SH3BP4, SH3KBP1, SLC35G2, SLC6A15, SPRY4, STMN1, TBC1D4, TGFB1I1, TMEM87A, TPI1, TPR, TRAF1, VCL, VIM

Column: celldisc201628-s22.xls-Sheet1-Titz_et_al_Supplementary_Table_S3A
Caption: the extracellular matrix (ECM) secreted by the two parental/resistant cell line pairs (Figure 2a, **Supplementary Table S3**)  Click here for additional data file
Genes (55): ACTC1, ADAMTS4, ADAMTSL1, ANXA2, ANXA5, C1QBP, CALM1, CALR, CCDC80, CCN1, CCN2, COL11A1, COL1A1, CSPG4, CTHRC1, EMILIN1, ENO1, FBN1, FLNA, FN1, GAPDH, GDF15, H4C1, HAPLN1, HBA1, HSP90AA1, HSPA8, HSPD1, HSPG2, HTRA1, IGF2, IGFBP3, IGFBP5, ITIH5, MATN2, MGP, MSN, MYH9, P4HB, PKM, PLAT, PPIA, SEMA3A, SERPINE1, SERPINE2, TFRC, TGFBI, THBS1, TIMP3, TNC, VCAN, VGF, VIM, VTN, WNT5A

Column: celldisc201628-s26.xls-Sheet1-Unnamed_5
Caption: M238 parental lines as well as another BRAF inhibitor sensitive line M249; Figure 4e, **Supplementary Figure S6**  Click here for additional data file
Genes (715): AAK1, ABI3, ABLIM1, ACIN1, ACSS2, ACTL6B, ACTN1, ADD3, ADGRB2, ADGRG3, ADGRV1, AFAP1, AFAP1L2, AFDN, AHNAK, AKAP11, AKAP12, AKT1S1, ALOX5, ANK2, ANKHD1, ANKRA2, ANKS1A, ANLN, ANO3, ANXA2, AP2B1, AP3D1, APOM, ARFGEF2, ARHGAP11A, ARHGAP12, ARHGAP17, ARHGAP35, ARHGEF1, ARHGEF10, ARHGEF2, ARHGEF26, ARHGEF7, ARID1A, ARL6IP4, ARVCF, ASXL3, ATP2A2, ATP2B1, ATP2B2, ATP2B4, ATXN2L, BACC1, BAG3, BAG6, BAZ1B, BAZ2A, BCL2L13, BCL7C, BCLAF1, BCO1, BMS1, BOP1, BRAF, BRD1, BRD2, BYSL, C17orf67, C1orf198, C1orf21, C5orf22, CACNA2D4, CACNB3, CADM4, CALCOCO1, CALU, CANX, CARHSP1, CAST, CAV2, CAVIN1, CAVIN3, CBX4, CCAR2, CCDC43, CCDC6, CCDC86, CCDC9B, CCNL1, CCNY, CD2AP, CD44, CDC42EP3, CDC73, CDHR1, CDK11B, CDK12, CDK3, CDYL, CEACAM20, CEBPZ, CEP170, CFAP47, CHAF1B, CHAMP1, CHCHD3, CHD3, CHD8, CHMP3, CHMP7, CIC, CIT, CLCN7, CLN3, CLNS1A, CLTCL1, CNN3, CNOT12, COIL, COL17A1, COL5A2, COMMD3, COPB2, CRIP2, CROT, CRTC1, CTBP2, CTNNA1, CTNNB1, CTNND1, CTPS1, CTR9, CTTN, CUL4B, CUL9, CWC15, CYBC1, CYBRD1, DAAM2, DAB2, DACT3, DBN1, DCP1A, DDX24, DDX39B, DDX41, DDX42, DDX46, DEK, DENR, DHX16, DHX9, DIDO1, DISC1, DKC1, DLK2, DMTN, DNAJA1, DNAJB11, DNAJC5, DNM2, DNMT1, DOCK7, DOCK9, DPF2, DPYSL2, DYNC1LI1, DYNC1LI2, EBAG9, EDC4, EEF1B2, EEF1D, EFTUD2, EHBP1, EHD2, EIF3B, EIF3C, EIF3D, EIF3G, EIF4B, EIF4EBP1, EIF4EBP2, EIF4ENIF1, EIF4G1, EIF4G2, EIF5B, ELF2, ENSA, EPB41L2, EPB41L3, EPN1, EPN3, EPRS1, EPS15L1, ERBB2, ESF1, ESYT1, ESYT2, ETV6, F7, FAM174C, FAM186A, FAM194C, FAM76B, FARP1, FARP2, FASN, FBH1, FERMT2, FGD3, FIP1L1, FKBP15, FKBP9, FN1, FNDC3B, FOXI3, FOXK1, FOXK2, FUNDC1, G3BP1, G3BP2, GAPVD1, GATAD2A, GCN1, GFPT1, GGNBP2, GIGYF2, GIT1, GLB1, GMPS, GNPTAB, GOLGA4, GPATCH8, GPN1, GPR12, GPR143, GRIA2, GSK3A, GSK3B, GTF3C2, GTPBP1, GUCY1B1, HABP4, HACD3, HDAC1, HDAC2, HDLBP, HERC1, HMGA1, HMGA2, HNRNPA3, HNRNPC, HNRNPK, HNRNPUL1, HNRNPUL2, HSF1, HSP90AA1, HSP90B1, HSPB1, HTATSF1, HUWE1, IFI16, IGF2BP2, IGF2R, IL1RAP, ILF3, INF2, INSR, IRF2BP2, IRS2, ITGA5, ITPKB, ITPR1, ITPR3, ITPRID2, IVNS1ABP, JAZF1, JPT1, JUND, KANK1, KCNA3, KDM3B, KDM5A, KHDRBS1, KHSRP, KIAA0586, KIAA1143, KLC2, KPNA2, KPNA3, KRI1, KRIT1, KTN1, LAMA4, LAMB3, LAMP2, LAMTOR1, LARP1, LARP4, LARP4B, LEMD3, LENG9, LEO1, LIG1, LIMA1, LIMCH1, LIN52, LMNA, LMNB1, LMO7, LRATD2, LRP1B, LRRFIP2, LRWD1, LSM12, LSM14A, LTV1, LUC7L2, LY6G6D, LY9, LYST, MAP1A, MAP1B, MAP1S, MAP2, MAP4, MAP4K1, MARCKS, MARCKSL1, MARF1, MCM2, MCM3, MCRS1, MDC1, MDM2, MDM4, MECP2, MED1, MED12, MEF2C, MEF2D, MEPCE, MFAP1, MGAM, MICAL1, MICALL1, MIS18BP1, MITF, MKI67, MKRN2, MLANA, MLPH, MORC2, MPHOSPH8, MPZL1, MREG, MSANTD3, MTFR1L, MTMR6, MTOR, MTUS2, MUC16, MUC6, MVB12A, MYBBP1A, MYEF2, MYH14, MYH9, MYL9, MYO18A, MYO5A, MYO7B, MYO9B, MYOF, NACA, NAP1L4, NBAS, NCAPD3, NCBP1, NCOR1, NCOR2, NDRG1, NDRG2, NDUFAB1, NEDD4L, NELFB, NES, NFATC1, NFATC2, NFIC, NGDN, NGFR, NHERF1, NHSL1, NIBAN1, NIBAN2, NIPBL, NKAP, NMD3, NOC2L, NOLC1, NOP2, NOP56, NOP58, NOTCH2, NPM1, NUCKS1, NUCLEOLIN, NUFIP2, NUMA1, NUP214, NUP88, NUP98, OBSCN, OCA2, OLFM2, OR2T2, OSBP, OSTF1, OXR1, OXSR1, PABIR1, PABIR2, PACS1, PACSIN2, PACSIN3, PADI2, PAK2, PAK4, PALM2AKAP2, PANX3, PARP14, PBRM1, PCBP1, PCBP2, PCDHB11, PCDHGB3, PCM1, PCNP, PCYOX1L, PCYT1A, PDAP1, PDE11A, PDIA6, PDLIM4, PDPK1, PDS5B, PDXDC1, PGK1, PGM1, PGRMC1, PHACTR4, PHC3, PHF12, PHF3, PHF8, PHIP, PHRF1, PI4K2A, PKHD1L1, PKM, PKN3, PLEC, PLEKHN1, PLXNA3, PMEPA1, PML, PNN, PNPLA2, POGZ, POLD3, POLR2A, PPFIBP1, PPHLN1, PPIL4, PPM1B, PPP1R2, PPP6R3, PRCC, PRICKLE2, PRKACB, PRKAR1A, PRKAR2A, PRKAR2B, PRKCA, PRKCD, PRKCE, PRKCG, PRKD3, PRP4K, PRRC2A, PRRC2C, PRUNE2, PSEN2, PSMA3, PSMD1, PSME3, PTGES3, PTPN12, PTPN13, PURB, PWP1, PXN, QSOX2, RAB3C, RACGAP1, RAD23A, RAI14, RALGAPA2, RALY, RANBP2, RANGAP1, RAP2C, RAPH1, RB1, RBM15, RBM33, RBM39, RBM5, RBM6, RBMX, RECQL5, REEP4, RELL1, RETREG2, RETREG3, RFC1, RIOK2, RMDN3, RNF113A, RNF20, RPAP1, RPL12, RPL22L1, RPLP2, RPRD1B, RPRD2, RPS17, RPS3, RRAGD, RRM2, RRP12, RRP1B, RSF1, RSL1D1, RTEL1, RTN4, SACS, SAFB2, SAMHD1, SASH1, SCAF1, SCAF11, SCAF4, SCEL, SCN5A, SCRT2, SDAD1, SEC31A, SEC62, SERBP1, SF1, SF3A1, SF3B2, SH3KBP1, SHTN1, SIGLEC1, SIN3A, SIPA1L2, SKA3, SKIC2, SLC12A4, SLC1A4, SLC20A1, SLC23A2, SLC2A13, SLC35B2, SLC35F6, SLC35H1, SLC4A1AP, SLC4A7, SLC6A15, SLK, SMARCA5, SMARCC2, SMC4, SMN1, SMPD4, SNAP23, SNRNP200, SNTB1, SNTB2, SNW1, SNX1, SON, SORBS3, SORT1, SOX10, SOX5, SP3, SPAG9, SPATA31H1, SPATA7, SPRR2B, SPRY4, SPTAN1, SPTBN1, SQSTM1, SRP72, SRRM1, SRRM2, SRRT, SRSF10, SRSF9, SSR1, SSRP1, STK10, STMN1, STRAP, STRIP1, STRN3, STRN4, STX7, SUN2, SURF6, SVIL, SYAP1, SYNM, SYNPO2, SYTL1, SZRD1, TACC1, TACC2, TCEAL3, TCOF1, TDRD5, TEX29, TFAP4, TFIP11, TFPT, TGFB1I1, TGFBR2, TGM3, TGOLN2, THRAP3, TIAM2, TJP1, TLE1, TMCC1, TMCO1, TMEM132A, TMEM192, TMEM245, TMEM87A, TMEM87B, TMF1, TMPO, TMPRSS7, TMTC1, TMX1, TNFSF10, TOM1, TOMM70, TOP2A, TOP2B, TOR1AIP1, TP53BP1, TPD52L2, TPI1, TPX2, TRAFD1, TRAPPC10, TRIM28, TRIP12, TRPV2, TRPV3, TSPYL6, TTLL12, TULP2, UBAP2L, UBL7, UBXN10, UBXN7, UFD1, UNC80, USP15, USP40, USP7, UTP18, UTP3, VAMP2, VAMP4, VCL, VIM, VIRMA, VPS13C, WAPL, WDR3, WDR44, WDR55, WDR59, WDR75, WWC2, XPC, XPO6, YAP1, YBX1, YJU2, YTHDC1, YWHAQ, ZBTB7A, ZFYVE19, ZMYND8, ZNF280B, ZNF512B, ZNF800, ZPR1, ZRANB2, ZYX

Column: celldisc201628-s26.xls-Sheet1-Unnamed_7
Caption: M238 parental lines as well as another BRAF inhibitor sensitive line M249; Figure 4e, **Supplementary Figure S6**  Click here for additional data file
Genes (738): AAK1, ABI3, ABLIM1, ACIN1, ACSS2, ACTL6B, ACTN1, ADD3, ADGRB2, ADGRG3, ADGRV1, AFAP1, AFAP1L2, AFDN, AHNAK, AKAP11, AKAP12, AKT1S1, ALOX5, ANK2, ANKHD1, ANKRA2, ANKS1A, ANLN, ANO3, ANXA2, AP2B1, AP3D1, APOM, ARFGEF2, ARHGAP11A, ARHGAP12, ARHGAP17, ARHGAP35, ARHGEF1, ARHGEF10, ARHGEF2, ARHGEF26, ARHGEF7, ARID1A, ARL6IP4, ARPP19, ARVCF, ASXL3, ATP2A2, ATP2B2, ATP2B4, ATXN2L, BACC1, BAG3, BAG6, BAZ1B, BAZ2A, BCL2L13, BCL7C, BCLAF1, BCO1, BMS1, BOP1, BRAF, BRD1, BRD2, BYSL, C11orf58, C17orf67, C1orf198, C1orf21, C5orf22, CABP2, CACNA2D4, CACNB3, CADM4, CALCOCO1, CALU, CANX, CARHSP1, CAST, CAV2, CAVIN1, CAVIN3, CBX4, CCAR2, CCDC43, CCDC6, CCDC86, CCDC9B, CCNL1, CCNY, CD2AP, CD44, CDC42EP3, CDC73, CDHR1, CDK11A, CDK12, CDK2, CDYL, CEACAM20, CEBPZ, CELF1, CEP170, CFAP47, CHAF1B, CHAMP1, CHCHD3, CHD3, CHD8, CHMP3, CHMP7, CIC, CIT, CLCN7, CLEC4A, CLN3, CLNS1A, CLTCL1, CNN3, CNOT12, COIL, COL17A1, COL5A2, COMMD3, COPB2, CRIP2, CROT, CRTC1, CTBP2, CTNNA1, CTNNB1, CTNND1, CTPS1, CTR9, CTTN, CUL4B, CUL9, CWC15, CYBC1, CYBRD1, DAAM2, DAB2, DACT3, DBN1, DCP1A, DDX24, DDX39B, DDX41, DDX42, DDX46, DEK, DENR, DHX16, DHX9, DIDO1, DISC1, DKC1, DLK2, DMTN, DNAJA1, DNAJB11, DNAJC5, DNM2, DNMT1, DOCK7, DOCK9, DPF2, DPH1, DPYSL2, DYNC1I2, DYNC1LI1, DYNC1LI2, EBAG9, EDC4, EEF1B2, EEF1D, EFTUD2, EHBP1, EHD2, EIF3B, EIF3C, EIF3D, EIF3G, EIF4B, EIF4EBP1, EIF4EBP2, EIF4ENIF1, EIF4G1, EIF4G2, EIF5B, ELF2, EPB41L2, EPB41L3, EPN1, EPN3, EPRS1, EPS15L1, ERBB2, ESF1, ESYT1, ESYT2, ETV6, F7, FAM174C, FAM186A, FAM194C, FAM76B, FARP1, FARP2, FASN, FBH1, FERMT2, FGD3, FIP1L1, FKBP15, FKBP9, FN1, FNDC3B, FOXI3, FOXK1, FOXK2, FUNDC1, G3BP1, G3BP2, GAPVD1, GATAD2A, GCN1, GFPT1, GGNBP2, GIGYF2, GIT1, GLB1, GMPS, GNPTAB, GOLGA4, GPATCH8, GPN1, GPR12, GPR143, GPRC5B, GRIA2, GSK3A, GSK3B, GTF3C2, GTPBP1, GUCY1B1, HABP4, HACD3, HDAC1, HDAC2, HDLBP, HERC1, HMGA1, HMGA2, HNRNPA1, HNRNPA3, HNRNPC, HNRNPK, HNRNPUL1, HNRNPUL2, HSF1, HSP90AA1, HSP90B1, HSPB1, HTATSF1, HUWE1, IFI16, IGF2BP2, IGF2R, IL1RAP, ILF3, INF2, INSR, IRF2BP2, IRS2, ITGA5, ITPKB, ITPR1, ITPR3, ITPRID2, IVNS1ABP, JAZF1, JPT1, JUND, KANK1, KCNA3, KDM3B, KDM5A, KHDRBS1, KHSRP, KIAA0586, KIAA1143, KIF23, KIF9, KLC1, KLC2, KPNA2, KPNA3, KRI1, KRIT1, KTN1, L1CAM, LAMA4, LAMB3, LAMP2, LAMTOR1, LARP1, LARP4, LARP4B, LDHA, LEMD3, LENG9, LEO1, LIG1, LIMA1, LIMCH1, LIN52, LMNA, LMNB1, LMO7, LRATD2, LRP1B, LRRFIP1, LRRFIP2, LRWD1, LSM12, LSM14A, LTV1, LUC7L2, LY6G6D, LY9, LYPD6B, LYST, MAP1A, MAP1B, MAP1S, MAP2, MAP4, MAP4K1, MARCKS, MARCKSL1, MARF1, MCM2, MCM3, MDC1, MDM2, MDM4, MECP2, MED1, MED12, MEF2C, MEF2D, MEPCE, MFAP1, MGAM, MICAL1, MICALL1, MIS18BP1, MITF, MKI67, MKRN2, MLANA, MLPH, MORC2, MPHOSPH8, MPZL1, MREG, MSANTD3, MTFR1L, MTMR6, MTOR, MTUS2, MUC16, MUC6, MVB12A, MYBBP1A, MYEF2, MYH14, MYH9, MYL5, MYL9, MYO18A, MYO5A, MYO7B, MYO9B, MYOF, NACA, NAP1L4, NBAS, NCAPD3, NCBP1, NCOR1, NCOR2, NDRG1, NDRG2, NDUFAB1, NDUFB6, NEDD4L, NELFB, NES, NFATC1, NFATC2, NFIC, NGDN, NGFR, NHERF1, NHSL1, NIBAN1, NIBAN2, NIPBL, NKAP, NMD3, NOC2L, NOLC1, NOP2, NOP56, NOP58, NOTCH2, NPM1, NUCKS1, NUCLEOLIN, NUFIP2, NUMA1, NUP214, NUP88, NUP98, OBSCN, OCA2, OLFM2, OPALIN, OR2T35, OSBP, OSTF1, OXR1, OXSR1, PABIR1, PABIR2, PACS1, PACSIN2, PACSIN3, PADI2, PAK2, PAK4, PALM2AKAP2, PANX3, PARP14, PBRM1, PCBP1, PCBP2, PCDHB11, PCDHGB3, PCM1, PCNP, PCYOX1L, PCYT1A, PDAP1, PDE11A, PDIA6, PDLIM4, PDPK1, PDS5B, PDXDC1, PGK1, PGM1, PGRMC1, PHACTR4, PHC3, PHF12, PHF3, PHF8, PHIP, PHRF1, PI4K2A, PKHD1L1, PKM, PKN3, PLEC, PLEKHN1, PLXNA3, PMEPA1, PML, PNN, PNPLA2, POGZ, POLD3, PPFIBP1, PPHLN1, PPIL4, PPM1B, PPP1R2, PPP6R3, PRCC, PRICKLE2, PRKACB, PRKAR1A, PRKAR2A, PRKAR2B, PRKCA, PRKCB, PRKCD, PRKCE, PRKD3, PRP4K, PRRC2A, PRRC2C, PRUNE2, PSEN2, PSMA3, PSMD1, PSME3, PTGES3, PTPN12, PTPN13, PURB, PWP1, PXN, QSOX2, RAB3C, RACGAP1, RAD23A, RAI14, RALGAPA2, RALY, RANBP2, RANGAP1, RAP2C, RAPH1, RB1, RBM15, RBM33, RBM39, RBM5, RBM6, RBMX, RECQL5, REEP4, RELL1, RETREG2, RETREG3, RFC1, RIOK2, RMDN3, RNF113A, RNF20, RPAP1, RPL12, RPL22L1, RPLP0, RPLP1, RPRD1B, RPRD2, RPS17, RPS3, RRAGC, RRM2, RRP12, RRP1B, RSF1, RSL1D1, RTEL1, RTN4, SACS, SAFB2, SAMHD1, SASH1, SCAF1, SCAF11, SCAF4, SCEL, SCN5A, SCRT2, SDAD1, SEC31A, SEC62, SERBP1, SF1, SF3A1, SF3B2, SH3KBP1, SH3YL1, SHTN1, SIGLEC1, SIN3A, SIPA1L2, SKA3, SKIC2, SLC12A4, SLC1A4, SLC20A1, SLC23A2, SLC2A13, SLC35B2, SLC35B4, SLC35F6, SLC35G6, SLC35H1, SLC4A1AP, SLC4A7, SLC6A15, SLK, SMARCA5, SMARCC2, SMC4, SMN1, SMPD4, SNAP23, SNRNP200, SNTB1, SNTB2, SNW1, SNX1, SON, SORBS2, SORBS3, SORT1, SOX10, SOX5, SP3, SPAG9, SPATA31H1, SPATA7, SPRR2D, SPRY4, SPTAN1, SPTBN1, SQSTM1, SRP72, SRRM1, SRRM2, SRRT, SRSF10, SRSF9, SSR1, SSRP1, STK10, STMN1, STRAP, STRIP1, STRN3, STRN4, STX7, SUN2, SURF6, SVIL, SYAP1, SYNM, SYNPO2, SYTL1, SZRD1, TACC1, TACC2, TBC1D15, TCEAL3, TCOF1, TDRD5, TEX29, TFAP4, TFIP11, TFPT, TGFB1I1, TGFBR2, TGM3, TGOLN2, THOC3, THRAP3, TIAM2, TINAG, TJP1, TLE1, TMCO1, TMEM132A, TMEM192, TMEM245, TMEM87A, TMEM87B, TMF1, TMPO, TMPRSS7, TMTC1, TMX1, TNFSF10, TOM1, TOMM70, TOP2A, TOP2B, TOR1AIP1, TP53BP1, TPD52L2, TPI1, TPX2, TRAFD1, TRAPPC10, TRIM28, TRIP12, TRPV2, TRPV3, TSPYL6, TTLL12, TULP2, UBAP2L, UBL7, UBXN10, UBXN7, UFD1, UNC80, USP15, USP40, USP7, UTP18, UTP3, VAMP3, VAMP4, VCL, VIM, VIRMA, VPS13C, WAPL, WASHC2A, WDR3, WDR44, WDR55, WDR59, WDR75, WWC2, XPC, XPO6, YAP1, YBX1, YJU2, YTHDC1, YWHAQ, ZBTB7A, ZFYVE19, ZMYND8, ZNF280B, ZNF512B, ZNF800, ZPR1, ZRANB2, ZYX

Column: celldisc201628-s29.xls-Sheet1-Unnamed_1
Caption: gene expression data predicted higher JUN activity for the resistant cells (Figure 5b and **Supplementary Table S8**)  Click here for additional data file
Genes (14): BACH1, BACH2, ETS1, FOXO1, IRF7, JUN, MYC, RUNX2, SMAD4, SOX5, SRF, TF, TFCP2, ZEB1

Column: celldisc201628-s18.xls-Sheet1-Titz_et_al_Supplementary_Table_S2A
Caption: enriches for peptides phosphorylated on serine, threonine or tyrosine (Figure 1a, Supplementary Figure S1, **Supplementary Table S2**)  Click here for additional data file
Genes (675): AAK1, ABCF1, ABI2, ABLIM3, ACACA, ACIN1, ACLY, ACSS2, ACTN1, ADAM17, ADD3, ADNP, AFAP1, AHCTF1, AHNAK, AKAP1, AKAP11, AKAP12, AKAP6, AKT1S1, AKT2, ALKBH5, AMN1, AMOTL1, ANAPC1, ANK2, ANKS1A, ANTXR1, ANXA2, AP2M1, APBB2, APBB3, ARFGEF2, ARHGAP17, ARHGAP31, ARHGAP32, ARHGAP35, ARHGAP5, ARHGEF1, ARHGEF11, ARHGEF17, ARHGEF2, ARHGEF7, ARID1A, ARL6IP4, ARMCX3, ATG4B, ATP2A2, ATP2B1, ATP2B2, ATP2B4, ATXN2L, ATXN7, BAD, BAG3, BAG6, BAZ1B, BCL2L13, BCLAF1, BICD2, BIN1, BOD1L1, BRD2, BRD8, BTF3, BUD13, BYSL, C11orf96, C1orf21, CALD1, CANX, CARHSP1, CARMIL1, CAST, CCAR2, CCDC25, CCDC6, CCDC86, CCDC88A, CCDC9B, CCM2, CCNH, CCNYL1, CD2AP, CD44, CDC42EP1, CDC42EP3, CDC42EP4, CDK11B, CDK18, CDK2, CEP170, CEP55, CHAMP1, CHAT, CHD3, CHD4, CHMP2B, CHMP3, CHMP7, CIT, CLASP1, CLASP2, CLN3, CLNS1A, CNN3, CNOT12, COBLL1, COIL, COL6A3, COPA, COPB2, CPLANE1, CRK, CRTC3, CSRP1, CTNNA1, CTNNA2, CTNNB1, CTNND1, CTPS1, CTR9, CTTN, CTU2, DAAM2, DAB2, DAXX, DBN1, DCLK1, DDX21, DDX46, DDX55, DEFB124, DEK, DHX16, DHX29, DIDO1, DKC1, DLC1, DLG1, DNAJC2, DNAJC5, DNM1L, DNMT1, DOCK5, DOCK7, DOK1, DPF2, DPYSL2, DPYSL3, DSP, DST, DTD1, DYNC1I2, DYNC1LI1, EBAG9, EFHD2, EFS, EHBP1, EHD2, EIF2S2, EIF3B, EIF3CL, EIF3G, EIF4B, EIF4EBP1, EIF4EBP2, EIF4ENIF1, EIF4G1, EIF4G2, EIF4G3, EIF5B, ELAVL1, EML4, ENSA, EPB41L1, EPRS1, EPS15L1, ERCC5, ERICH1, ESYT2, ETV3, ETV6, EVA1B, EXOSC9, EYA1, EYA4, FAM13A, FAM76B, FANCI, FARP1, FASN, FAT4, FBXO4, FIP1L1, FKBP15, FLII, FLNA, FLNB, FLNC, FMN2, FOSL2, FOXD3, FOXK1, FOXK2, FRMD4A, FRMD6, FRYL, FSIP2, FXR2, G3BP1, G3BP2, GAB2, GATAD2A, GBF1, GCC2, GFPT1, GIGYF2, GIT1, GOLGA4, GPN1, GPR156, GSK3B, GTF2F1, HACD3, HAUS7, HDGF, HDLBP, HIRIP3, HMCN1, HMG20A, HMGA1, HNRNPA2B1, HNRNPA3, HNRNPH2, HNRNPK, HNRNPUL2, HPS5, HSF1, HSP90AA1, HSP90AB1, HSPB1, HTATSF1, HUWE1, IARS1, ICAM1, IFI16, IGF1R, IGF2BP2, IGF2R, IL1RAP, IMPDH2, INPP5F, IQSEC1, IRF2BP2, IRF2BPL, IRS2, ITGA5, ITPR3, ITPRID2, ITSN1, IWS1, JCAD, JHY, JPT1, JUN, KANK1, KCTD12, KHDRBS1, KIAA0930, KIF11, KIF1B, KIF23, KIF4A, KLC1, KLC2, KLF10, KPNA2, KPNA3, L1CAM, LARP1, LARP4, LASP1, LATS1, LDHA, LEO1, LIG1, LIG3, LIMA1, LIMCH1, LIMD1, LMNA, LMO7, LRRFIP1, LRRFIP2, LSM12, LSM14A, LUC7L2, MAP1A, MAP1B, MAP1S, MAP2, MAP4, MAP4K5, MAP7D1, MAPK1, MARCKS, MARCKSL1, MARK2, MARK3, MCF2L2, MCM2, MCM3, MCRIP1, MCRS1, MDC1, MECP2, MEF2C, MEPCE, METTL13, MFAP1, MICALL1, MITF, MKI67, MLF2, MLIP, MORC2, MPDZ, MPHOSPH8, MPRIP, MPZL1, MRE11, MSANTD3, MSN, MTA1, MTCL1, MTFR1L, MYBBP1A, MYEF2, MYH10, MYH9, MYL9, MYO9B, NAGK, NAP1L4, NAPRT, NAV1, NCAPG, NCOR1, NCOR2, NDE1, NDRG1, NDRG2, NEDD4L, NELFB, NELFE, NES, NEXMIF, NEXN, NF1, NFIC, NFX1, NHSL1, NIBAN2, NIPBL, NKAP, NMD3, NOC2L, NOLC1, NOP2, NOP56, NPM1, NRBP1, NSD2, NSFL1C, NUCKS1, NUFIP2, NUMA1, NUP188, NUP88, NUP98, OFD1, OPTN, OSBP, OSBPL3, OSTF1, OXSR1, PABIR2, PAGR1, PAICS, PAK1IP1, PAK2, PAK4, PALLD, PALM2AKAP2, PCBP1, PCBP2, PCDH1, PCM1, PCNP, PCYT1A, PCYT1B, PDAP1, PDCD5, PDCL, PDHA1, PDIA6, PDLIM4, PDLIM5, PDPK1, PDS5A, PDS5B, PFKP, PGK1, PGM1, PGRMC1, PHACTR4, PHC3, PHIP, PHLDB1, PHLDB2, PI4K2A, PI4KA, PI4KB, PIKFYVE, PITRM1, PKM, PKN1, PKN2, PLEC, PLEKHA4, PML, PNN, POGZ, POLD3, PPAN, PPFIBP1, PPHLN1, PPP1R10, PPP1R12A, PPP1R12C, PPP1R2, PPP6R3, PRCC, PRKAB2, PRKACB, PRKAR1A, PRKAR2A, PRKCA, PRKCB, PRKCD, PRKD1, PRKD3, PRKX, PRP4K, PRPF40A, PRRC2A, PRRC2C, PRRX1, PRSS55, PSMA3, PSMD2, PSME3, PTGES3, PTK2, PTPN12, PTPN14, PURB, PUS1, PXN, RAB11FIP1, RAB11FIP5, RAB12, RAD18, RANBP3, RANGAP1, RB1, RBBP6, RBM10, RBM15, RBM15B, RBM17, RBM33, RBM5, RBMX, RCAN1, RETREG2, RFC1, RIOK1, RMDN3, RNF113A, RNF20, RPLP2, RPRD1A, RPRD1B, RPRD2, RPS3, RRAGD, RRAS2, RRM2, RRP12, RSF1, RSL1D1, RTN4, SAAL1, SACS, SAMD1, SASH1, SCAF1, SCAF4, SCARF2, SCRIB, SDAD1, SEC62, SERBP1, SF1, SF3B1, SH3BP4, SH3KBP1, SHTN1, SIN3A, SIPA1L1, SIPA1L2, SKA3, SKIC2, SLC12A4, SLC23A2, SLC35G2, SLC4A1AP, SLC4A7, SLC6A15, SLTM, SMARCA5, SMARCC2, SMC4, SMN1, SNAP23, SNRNP200, SNTB2, SNW1, SOCS5, SON, SORBS2, SORBS3, SOWAHC, SOX10, SOX13, SPAG9, SPRED1, SPRR2B, SPRY4, SPTAN1, SPTBN1, SQSTM1, SRRM1, SRRM2, SRRT, SRSF10, SRSF11, SRSF6, SRSF9, SSB, SSH3, SSRP1, STK10, STK39, STMN1, STRIP1, STRN3, STUB1, SUPT5H, SVIL, SYNC, SYNM, SYNPO, SYNPO2, TACC2, TAF12, TANC2, TARS2, TBC1D2, TBC1D2B, TBC1D4, TBCB, TBX2, TCOF1, TCP11, TERF2, TERF2IP, TFE3, TFIP11, TFPT, TGFB1I1, THRAP3, TIMELESS, TJAP1, TJP1, TJP2, TK1, TLE3, TLE4, TMEM115, TMEM230, TMEM40, TMEM87A, TMEM87B, TMF1, TMPO, TMX1, TNC, TNS1, TNS3, TOP2A, TOP2B, TOPBP1, TOR1AIP1, TP53BP1, TPD52L2, TPI1, TPMT, TPR, TRAF1, TRAFD1, TRIM25, TRIM28, TRIM47, TRIO, TRIP12, TSC2, TSC22D4, TTLL12, TUBA1B, TUBA4A, UBAP2L, UBE2V1, UBL7, UFD1, UIMC1, USP10, USP15, USP24, USP7, USP8, VAMP4, VAMP5, VCAN, VCL, VDAC1, VIM, VIRMA, WAPL, WASHC2C, WBP11, WRAP53, XPC, YAP1, YBX1, YTHDC1, YTHDF2, ZBTB38, ZC3H13, ZC3H18, ZC3HAV1, ZC3HC1, ZDHHC5, ZFYVE19, ZMYND8, ZNF148, ZNF318, ZNF397, ZNF609, ZNF768, ZNF93, ZRANB2, ZYX
